Paper: PMC3635999
Source: Rummagene, which extracts columns of genes from supplementary tables. Genes are given as human symbols even where the study used another organism, and not in the table's order.

Column: 1471-2105-14-53-S1.txt--AK
Caption: genes (excluding HTT) serves as a test case for STOP here (see Additional file **1**)  Additional file 1List of proteins from the Human Protein Reference Database (HPRD) that are known to directly interact with the human Huntingtin gene (HTT)  Click here for file
Genes (43): AP2A2 CASP1 CASP3 CASP6 CBS CEP126 CHD3 CREBBP CRMP1 DLG4 EGFR ELP1 F8A1 FEZ1 FICD GAPDH GPRASP2 GRB2 H2AP HAP1 HIP1 HIP1R HYPK MAP3K10 MED31 NCOR1 PACSIN1 PDK2 PFN2 PIAS4 PRPF40A PRPF40B RASA1 SAP30 SH3GL3 SH3GLB1 SIN3A SP1 SUMO1 SYMPK UBE2K XRCC6 ZDHHC17

Column: 1471-2105-14-53-S3.txt--CPL
Caption: proteins in UniProt that are associated with PD were identified in the PhenoPred resource [**3**]  Additional file 3List of proteins associated with Parkinson’s Disease (PD). All proteins in UniProt that are associated with PD were identified in the PhenoPred resource  Click here for file
Genes (13): DBH HTRA2 LRRK2 MAPT NDUFV2 NR4A2 PARK7 PINK1 PRKN SNCA SNCAIP TBP UCHL1
